Gene lists read by software from the paper's tables and supplementary files (Rummagene). Names were converted to human gene symbols, whatever the organism studied; row order is not kept.

Genes (9): BAIAP2L1 GCKR JMJD1C NR2F2 PPP1R21 PRMT6 SHBG SLCO1B1 ZBTB10
Column: ijms-25-02182.nxml-Table_1-Gene

Paper: PMC10888713
